Paper: PMC10958645
Gene lists read by software from the paper's tables and supplementary files (Rummagene). Names were converted to human gene symbols, whatever the organism studied; row order is not kept.

Column: NIHMS1962424-supplement-SupplementaryTables.xlsx-Table_S20-Unnamed_1
Genes (24): ABCC11, ACKR1, ACTN3, ADA, ALDH2, APOE, APOL1, ARMS2, BTBD9, CFH, F2, F5, G6PD, GBA1, HBB, HFE, LRRK2, MC1R, MCM6, MUTYH, SERPINA1, SLC24A5, SLC45A2, TTR
